Source: Rummagene, which extracts columns of genes from supplementary tables. Genes are given as human symbols even where the study used another organism, and not in the table's order.

Genes (261): ABCC4 ACAA2 ADAM18 ADAMTS1 ADARB1 AGMAT AHNAK2 AKR1B10 AMPD1 ANK1 ANXA3 AP4E1 AP5M1 AR ARG2 ATP13A4 BCL2 BLM BRMS1L BTBD9 BZW1 C1QL3 CCDC171 CCDC3 CD48 CD93 CD96 CDH26 CELSR2 CER1 CFL2 CHAF1A CHAF1B CHD7 CHIC1 CHL1 CHN2 CLDN12 CLDN16 CLXN COLEC11 COMMD8 COPZ2 CSGALNACT1 CST7 CTPS1 CTRB1 CXCL2 CXCL3 CYGB CYP19A1 CYP2C18 CYP2C9 CYP4Z1 DEFA1 DHX34 DIRAS3 DLX2 DMD DNAJC28 DNALI1 DNTT DOCK4 DORIP1 EDA ELF3 ERG28 EVA1C EVI5 FABP4 FAM204A FANCD2 FBLN5 FCER1A FCRL1 FCRL3 FGF13 FOXN4 FOXRED2 FREM1 FRMD3 FYB1 GABRR1 GADD45A GARNL3 GASK1B GJA8 GLRB GNRHR GPR143 H1-6 H2AC11 HAVCR2 HERPUD2 HMMR IDO2 IFT57 IFT81 IGF1 IL18R1 IL2 IRX3 ITGA2 KCNH2 KCNH7 KCNJ8 KIAA0319 KIAA1217 KIF21A KIF5A KLHL42 KMO KNG1 LEMD1 LMLN LMNB1 LPAR4 LPCAT1 LRRC2 LRRTM3 LSP1 MBNL2 MECOM METTL15 MFGE8 MGP MLF1 MMP10 MMS22L MORN4 MRAP2 MRPS34 MS4A6E MTERF1 MTFR1 MTHFSD MTMR2 MYCL MYO1B MYO1C MYO1F NAV3 NCKAP1 NCLN NEURL1 NIBAN1 NID1 NKX3-2 NOC2L NPAT NRDE2 ODF1 ODF2L OLFML2A OPRPN P2RY12 PCDH9 PCDHGA5 PCDHGB1 PCDHGB2 PCSK5 PCYT1B PDE6A PFKFB2 PGBD4 PIEZO2 PLK2 PNMA2 POU2AF1 PPIC PRDM16 PRKG2 PSG1 PSG9 PSMB2 PTGS1 PTPN14 PTPRN2 PXT1 RAB32 RAB7B RABGAP1 RASAL2 RECQL5 RGS4 RIC3 RNF128 RPL39L RSRC1 SAPCD1 SCIN SCN11A SEC24D SEMG2 SFMBT1 SHC4 SHISAL1 SKA1 SKA3 SLC12A2 SLC16A6 SLC25A37 SLC29A1 SLC36A2 SLC40A1 SLC7A8 SLITRK2 SMOC1 SNED1 SORBS1 SORT1 SPACA9 SPANXN3 SPOCK1 SPRYD7 STEAP1 STEAP2 SULT1B1 SVOP SWAP70 SYCP2 SYTL4 TACC1 TAS2R41 TAT TBC1D24 TBC1D32 TECPR2 TEX2 THBS1 THBS2 TIMP3 TMEM26 TNFRSF10C TNRC6A TOP2A TPM1 TRIM23 TRIM29 TRMT9B TRPM6 TSPAN6 TSPY1 TTC33 TUBB3 TUT1 UGT2B28 UNC5B VN1R3 VPS29 WFDC10B WLS ZC3H12D ZNF17 ZNF2 ZNF273 ZNF431 ZNF483 ZNF510 ZNF560 ZP4
Column: pone.0017498.s002.xls-Suppl_T1-Unnamed_1
Caption: list of the 484 target genes along with their relative expression is shown in **Table S1**  The list of target genes identified by microarray analysis. (XLS)  Click here for additional data file

Paper: PMC3049784
